Paper: PMC7823613
Gene lists read by software from the paper's tables and supplementary files (Rummagene). Names were converted to human gene symbols, whatever the organism studied; row order is not kept.

Column: pharmaceutics-13-00033.nxml--Formulation
Caption: of different compositions of AD-loaded SLNs, different SLN compositions were assessed, as presented in **Table 1**  Composition of adenosine (AD)-loaded solid lipid nanoparticlesAD80F1F2F3F4F5F6F7F8F9F10F11F12F13F14F15F16F17F18F19
Genes (11): ATP5PF, F10, F11, F12, F2, F3, F5, F7, F8, F9, MAMLD1
